Paper: PMC12403939 (part 1 of 2)
Source: Rummagene, which extracts columns of genes from supplementary tables. Genes are given as human symbols even where the study used another organism, and not in the table's order.

Column: 13059_2025_3751_MOESM2_ESM.xlsx-pluripotency-exiting-gene
Genes (1460): TRAPPC4 NPFF SPTBN1 DAXX RBFOX2 SNRPD1 SLC44A2 RBPMS2 WDR74 DCTN2 EIF4E WDR75 POLR2G UTF1 SCG3 AFG3L2 CFLAR ISYNA1 MMP24OS PPIL1 NPM1 MT-ND6 PPIB STUB1 RPL36 NFE2L3 TAGLN2 ETFB TRIM71 ARF6 PTCH1 TXN TFDP2 EIF1B UTRN NOL11 TMA7 EPHA4 DRAXIN CCDC85B APOE POP5 CDH11 PLTP RHOU UBAP2L MT-ND4 PRICKLE1 EGLN3 CALM3 CAMK2N1 RBMS1 CCDC92 TFRC ADGRL1 KDELR1 YPEL2 CDKN3 EEF1D CCT3 ENTPD4 SLC3A2 DMD USP7 GNAS MYEF2 CYCS FRMD6 PTTG1IP GATA3 GTF2H2 GABARAP TIMM44 FRAS1 NME1 TCEAL3 ADAMTS18 CERCAM CKS2 MTHFD2 COL4A5 KIF20B COX7C LAMB1 PRDX2 MYO6 ADGRG6 ATOX1 TENM4 ADISSP CD320 SOX2 ODF2L LSM10 STAT3 XBP1 FAM32A VCAN ATP5ME TMEM54 VAT1L ITGA9 SLC7A5 TMED10 MDK JUP KDM6B DNAJC19 BOP1 NDUFB11 TCIM ANP32E APEX1 ARMCX3 NLGN4X APRT RIDA RPL39 PLAAT3 B2M STMP1 EBPL PDGFA ATP1B1 PFDN1 CDT1 BAALC WNT5A ODC1 ARHGAP28 MRC2 MAP1B VSIG10 PHACTR2 POLE3 WWTR1 NUCLEOLIN BEX2 PDE3A EFNA1 IDH1 PSMG4 NDUFAF2 MMP2 WLS DDX5 ZNF521 PRRT4 PIMREG FARSA HEPH VPS28 EIF4A3 UFC1 HMMR CADM1 EIF5B PSMD12 EBNA1BP2 PDXDC1 COA4 PPP1R14B DERA TUBB4B CCNB1IP1 NUP54 DACT1 HELLS PAICS PLA2G2A LAMA5 SNRPA CSNK2A1 MCM5 GNPNAT1 PPA1 U2SURP SLIRP EIF1AX MEIS1 DHX15 ARL4C GRID2 PRRC2B CETN3 LARS1 CCNG2 SPPL2A PRSS8 ATP5PD SKIL UBE2E3 WNT6 GALNT6 SMARCA2 WDR3 CTBP2 STIL SLC1A3 CRIPTO MPZL1 COA6 GAS1 OSBPL9 PTPRF AMIGO2 DPPA4 TMEM183A PMAIP1 CDC123 XPO1 TTC3 SPRY2 PODXL PAGR1 GUK1 KDM5B ELOB TDG PLOD2 ARL4A SNRPA1 EIF5A RRM2 TANC1 GARS1 HNRNPH3 PEBP1 RHEB EPAS1 PPIA NOP56 MXRA8 FXR1 GSPT1 KCTD1 NARS1 RPS21 SIVA1 ELK3 NOC3L DYNC1LI1 SORT1 CACNA2D2 USP9X SMC3 LIN28A GPRC5B HIF1A CSE1L MARCKS KCMF1 SNX2 SRC EIF2S1 ATP5MK ACTB FLT1 GADD45G SLC36A4 MRPL30 NEFM ATP2B4 PSTPIP2 MAGED1 MCM4 GOLGA4 VGF GLRX3 PPARG DNAJC7 TXLNG RPL27 RPL37A KRT8 SKA3 HAPLN1 DESI2 PXDN SNRPN ABCE1 CIMAP3 TTC1 MRPL13 AP2B1 PRLR KNOP1 MAML2 COX5A LBH ARL6IP1 ZFHX3 CNBP TUBA1A GSTO1 CTSB HAND2 CDON AURKB SERBP1 LAMTOR4 FAM120AOS KPNB1 CKS1B TBC1D1 MANBA TGS1 SURF2 PSMB10 ARHGDIB KALRN PALLD MACROH2A2 BCOR EDNRB DIO3 MECOM PUM3 TCEAL8 SYNCRIP TRPM7 PKN1 WARS1 IFRD2 IARS1 ITGB1 MT-ATP6 SLC1A5 FIGNL2 NIP7 ZNF770 TSLIG3A MESD RGS5 RRP1B GLB1 CHEK1 ADAMTS9 EIF3B SCNN1A ATRX SMAGP UCHL1 PPA2 RPS15 BIRC5 CBX1 SNAI2 RRP15 ARPC5 DNTTIP2 SPINT2 CHCHD2 MMP14 COPE DTNA NRP2 IQGAP1 PREX2 H4C3 PSIP1 JADE1 NAT10 MSX2 GPC4 KIFAP3 CRYM SDC2 CALR QSER1 FCF1 BCL7C ANKS1A NRP1 DTD1 DLGAP4 LPAR6 NDUFB1 MT-ND4L MMP15 CTSV CTTNBP2 JARID2 ZNF428 RPL36A RPS6 GNL3 FBXO5 SPINT1 NMT1 RMND5B TES LTA4H SELENOK LRRC47 GSTP1 TRIAP1 CYP1B1 DKC1 SS18L2 SNRPD3 CXCL14 MYCN CTNNA1 WNT5B PABPC4 MRPL40 QDPR SF3B4 FREM2 MIMS2 LAPTM4A RPS16 MDFI FOXO3 ALDH3A2 GABRB3 LTBP1 PPIC RANBP1 BRK1 SNRPG NDUFA6 SOX4 PSMD14 LRP2 PAQR8 NUDCD1 ATP5IF1 MT-ND5 COX17 TWIST1 NOB1 MT1X ENC1 SMC6 SHMT2 NKX1-2 IPO5 RPA3 PPFIBP1 ADSL PKIG TUBB2A YBX1 VTCN1 CENPV CENPH HP1BP3 MTHFD1 KHDRBS3 DIMT1 CBLB DOK4 EOMES MT1E MAF SLC7A11 DPYSL3 SFRP1 ARL3 CKB SH3BP5 DNAJC15 YBX3 SEPTIN11 RRP1 HNRNPU FEZ2 VEGFB SMS SLC39A14 TGIF1 NET1 CBFA2T2 FUT8 PSAP WDR43 POLR2I RNPS1 STMN1 H2AJ VPS35 RAB5C MRPS35 ARHGAP29 ATP1A1 MAT2A CCT2 HSPA9 TNS3 TIMP4 SEPTIN6 ZNF121 POLR3G RALY CFL1 C1QBP COA1 RPL37 CDC26 TFAP2A DCTN3 RAN XRCC5 TCF4 AKAP9 FBLN1 PARP1 WFDC2 LIMA1 NIFK UQCC3 TCOF1 HTRA1 CLDN10 NDUFC2 S1PR3 TOP1 PAK1 MZT2B CRABP1 EPHA1 FHOD3 RHOBTB3 SLC7A3 PRTG ISL1 MRPL42 REXO2 MRPS23 DYNC1H1 SRSF7 SAMD1 TM7SF2 OCIAD2 ITSN1 HNRNPA1L3 HMGN5 MT-CO3 TMEM106C SMDT1 EIF6 AMOT XPOT MIX23 POLR1H ZNF608 SDC4 MRPL17 C1orf21 UBASH3B KRT19 SOCS2 IFITM2 CCDC112 PARVA ANXA3 HSD17B4 RPL7L1 CAPNS1 PPP1CA SRP14 GDF3 DTX4 SULF2 TCEAL9 NREP VOPP1 PLD3 CNMD PLOD1 CLU CETN2 PSMD11 LRPAP1 RSRC1 LAMP2 TSR1 KAT7 CEBPZ CTSL RPS26 LIX1 MIF ATP6V1F ITGB5 ZMIZ1 TCAF1 BEX1 PDPN FERMT1 PRXL2A RPS28 KLF10 GOLGB1 RPS15A NDUFA11 TARDBP MYL6 PSMA3 TRAP1 SLK PDLIM1 PAPSS1 ADM MCM6 RAB31 PLBD1 DNAJC1 RNASEH2C LYPD6B BLOC1S2 DAB2 HLA-B POP7 CCBE1 CALM2 EIF3K ERP27 RIF1 TPM3 ADK NDUFC1 SOX9 NUDC APOC1 MRPL4 CTHRC1 SLC39A1 MGST1 GGCT CTPS1 RHOC ST6GALNAC3 AK6 MGST3 TP53BP2 CDH1 JPT1 HES6 HMGA1 PMP22 ADAMTS6 HPGD IGSF3 IDH2 UTP20 SH3KBP1 GART SYAP1 CREB3L2 PUS7 IGFBP5 HSPA4 GREB1L EIF3F HMGA2 GLO1 SOCS1 VAMP7 RPS24 KCNMB4 CENPU ATP2B1 SNRPB WWC2 PCDH10 MT1H ZNF385A TMPRSS11E SOX7 RELN CD24 PABPC1 ARLN ZFP36L2 SLC4A8 DDX21 BMS1 EXOSC7 CNTNAP2 CDC6 GOSR2 ANP32B TRA2B USP14 SPATC1L KIF26B PTN FKBP4 GADD45A NHP2 CTNNB1 KCNMA1 TMEM126B ADGRG1 DDX27 TOMM40 GLMN RPLP2 PLXNA2 RERE USO1 QPRT IFITM3 CALD1 DDX39B HINT1 PHGDH ANXA5 RBM25 STARD10 KRTCAP2 SEC11C ARPC3 SRRM1 NRIP1 CENPM KIAA1217 CLNS1A ZIC2 FBXO2 ZNF483 TOMM7 IFI16 FLRT3 DCTPP1 SRM RPS29 NAE1 EXOSC5 CAPN2 PRP4K COL25A1 CCT6A PSMA5 RPL30 EPB41L3 DDX18 PRELID1 DDX46 H2AZ1 DBI RPS18 FSTL1 ENY2 TMBIM6 TXNDC17 GTF3A NOP10 CCT5 RESF1 YPEL5 RCC2 UNG AIMP2 RPL17 PSME3 MTLN TRMT10C AK4 NOL4L GAP43 KRT7 TLE4 RUVBL1 PHC1 ADRM1 MRPL34 TMEM14B CHAF1A PKDCC HIP1 GPATCH4 TPD52L1 SH2D4A IL6ST LAMC1 EMC10 HSPE1 TPT1 MAGED2 GDF6 CYP2S1 SEC61G PDCD11 SPTAN1 PTPRZ1 ARF5 TFAP2C NUDT4 DUSP6 PLCH1 APLP2 RPL18A MORC4 RSL24D1 MT2A SERF2 SSBP1 MFGE8 WDR12 PSMC4 GOLGA2 ZFP36L1 NPM3 ALG11 SPARC TNFRSF12A PTMS MTPN SNRNP40 ZNF281 HNRNPA0 ATP1B3 BOLA3 DNAJC2 EXOSC3 NES FBL BID DBF4 RPL35A NQO2 PA2G4 SSR2 EIF3M SEMA5A ZSCAN10 NAV1 CLCN5 NDN RASGRP1 SNRPF RRP12 COX7A2 ADAM19 FAM89A CHCHD3 FUCA2 TRIM55 DSCC1 CAPN6 RPS7 GNG5 ID3 EPCAM PBX1 CAST HPRT1 DEK TAX1BP1 MCM10 CCDC50 RPS27 LIMCH1 TMEM88 GMNN SOX17 PURA RTL8C GGH NPC2 RPF2 SERPINH1 JAG1 DST RHOB MAD2L2 CALU GSN H1-10 ACAT2 TMX1 SLC29A1 TIMCC SLC6A8 NOP16 DYNLL1 RPL11 GALNT1 AARS1 GFRA1 S100A13 B4GALT1 IER2 CFAP298 TMSB10 MORF4L1 HOMER3 EPRS1 MYL12B TAGLN STOM KDR PKP2 KANK1 CLSTN2 MSRB2 TIMM13 LHFPL2 RARRES2 ANXA2 IGFBP3 CCND2 EZR SAFB PRKCI SPART RPL22L1 GOT2 ATP5MC1 TERF1 AASS UBE2R2 MRPS26 MRPL12 IVD BRIX1 ACP3 KIF5B G3BP1 TAF11 PCDH7 WIPF1 MRPS34 CIRBP ABRACL CPSF2 RABGAP1L PTK7 H3-3B NAP1L1 CBR4 MT1G ATP5MC2 COL2A1 RBM47 DGCR6 CERT1 FLNB SUCO POLR2F NDUFV2 MAP7D3 COCH PHB1 LY6E CSRP2 POLR1B RBMX NDUFAF8 CBR1 HSPA8 RPL6 NOL7 COL3A1 CST3 AGPAT5 EMG1 UBXN4 CGNL1 NELFE BANF1 EEF1B2 MRPL3 SINHCAF HSP90AB1 IGDCC3 DAAM1 FGF2 EIF4A1 DCLK1 PITPNB KIF1A ANKRD1 SLC25A3 MYSM1 THY1 PAWR HES1 DDT COL14A1 TBX3 LAMA1 RPS8 CAPG ARL2 CDV3 ENO1 MACROH2A1 SH3BGRL3 TPST2 FN1 FNDC3B NR6A1 SQSTM1 FKBP1A SV2A LSM12 DOK5 YTHDC1 FSCN1 PFDN6 DDOST PIEZO2 CD63 PNN SUMO1 MRPL32 KDELR2 PRSS12 TOMM5 CBX3 PLPP1 METTL9 COL4A1 ARPC5L BCL11A BUD31 PPP1CB NLN MXRA5 ADI1 ARID3A PRIM1 NAA15 VAMP8 ITPRID2 DNMT3B BASP1 GABRP NOLC1 CCNI TRIOBP ZNF503 P2RY6 WDR54 SSB RPL26 COL4A2 DCUN1D5 COL4A6 NMRK2 PCNA MT-ATP8 SELENOW GRPEL1 PDCD5 FLVCR1 DDAH2 MRPL52 ITGAV SFRP2 DSP POLR1G TPM1 YARS1 SUPT16H ITM2C HMGN1 UMPS H2AC14 CDKN1C EPSTI1 LDHB LYPD6 LIMD2 ADD2 LUM TLE1 CHMP3 RPL8 SLC20A1 HNRNPAB PLIN2 EIF2S3 TNRC18 ABCG2 LRATD2 FXYD5 ATXN7L3B CXXC5 RPL38 CCDC86 VSNL1 HNRNPL RRAS2 FAM89B MEST KCTD12 HLA-A VRTN CD59 RFC3 FRG1 NCBP2 DDX1 TANC2 PRMT2 RNF5 CLDN4 MAP2 CTNND1 PDIA3 C11orf96 HNRNPM LRP8 GSTM3 TBC1D9 PHLPP1 CD99 NAA50 CBLN1 DYNLRB1 NTHL1 PRSS23 MLLT11 SOX12 CCT7 ZNF398 LSR RPL35 ZNHIT1 LAMTOR5 HAND1 PPP1R2 RSL1D1 MXD4 MT-CYB FOXH1 SELENOP PTGES3 IGF1 VASH2 HEATR1 RAI14 LDHA MARCKSL1 L1TD1 NDUFA3 BOC USP10 RPL23A TALDO1 AP1S1 UBE2K MYO1B LARP7 CCNA2 CDK6 GSE1 MAL2 UBE2J1 EEF1E1 SLC38A2 SLC12A2 PUM1 LYPLA1 TMT1A HDLBP DLX5 N4BP3 PEA15 GNG4 TRIM24 PRPS1 TLN1 TNC SEPTIN7 PNO1 THYN1 GINS2 ADSS2 BUD23 GRWD1 CDC50A RBM3 RDX ILF2 SET DHX33 PSMB4 CALB1 LHFPL6 AGL MRPL11 SF3A3 MYOF AKIRIN1 MAP4K4 CMSS1 CREG1 GUCY1A1 UXT JAKMIP2 EPHB6 EVA1B PRKX PRMT1 H3-3A EPHB3 CRIP2 NFYB CLSPN ECHDC1 SHD RPL32 PAK1IP1 SGK1 CDH3 RPS10 ECPAS TGFBI MEX3A GYPC TBCA RPL34 SALL3 HSPD1 SLC25A6 PPDPF JMJD1C UGP2 SNU13 CUTA GRHPR C1orf105 NEDD9 COL5A2 PFN1 AHNAK MT-ND3 ALYREF DCAF13 SMAD9 PSAT1 RPL22 ITGA2 DSC2 CCDC80 HEY1 SPATS2L CCDC3 BAMBI FARP1 MAK16 GOLM1 NRK PCDH17 RCN1 PHC2 UNC5C SAFB2 TSC22D1 PTOV1 TMEM126A AGO1 SCO1 PRODH SHROOM3 SYT7 RUNX1T1 GPI MACIR PEG10 PCYOX1 KTN1 SNRPE NECTIN2 SNX14 GTF3C6 SESN3 SCAF11 POU5F1 PDK1 CCND1 GALNT11 CA11 PNRC1 BRI3 MAGI3 NRXN1 SEPTIN8 HOXB2 NUFIP2 TRMT112 PGLS SH3PXD2A NASP USP44 RAB13 PRDX3 RAB11B FGFR1 MT1F MRPL47 COL6A1 GAR1 ETV4 KCNE5 ADGRL2 TMEM123 ST13 MT-CO1 SEPHS1 COTL1 DLC1 ETS1 PIK3R1 EIF4EBP1 MRPL16 SLC16A1 PTPMT1 FABP5 TOMM6 AHCYL1 SHTN1 MRPL21 RPL12 ANAPC11 CHD3 MYH9 LMO4 PDCD4 KCNK12 SSR4 IDI1 MMP9 BZW2 S100A11 RPS17 TFAM ENPEP IQGAP2 DSTN GLI3 TMEM258 PRCP MCTS1 TSPAN6 SLCO2A1 COL1A2 ESF1 CDCA7L SMAD3 MPC2 UBB H2AZ2 RPL19 MPHOSPH6 NDUFA13 ACOT7 PFN2 WDR83OS LSM6 ARID5B CSRP1 PLPP3 PPP2R2B UTP18 PPAT EMP3 RPL14 CRABP2 SLC8A1 MEIS2 MMD CA12 NDUFAF4 HSP90B1 ATP6AP1 DMKN NOP58 LYAR PYCR1 HOXB6 PKIB MID1 TRIL MLLT3 ULK1 POLR3K LEPROT RPS23 FAM162A MYL9 TECR LEFTY2 GPX7 ALCAM MRTO4 APP CACYBP S100A10 QKI KRTCAP3 ATP6AP2 ARL5A MAFB REV3L IGFBP7 CPE ZRANB2 ADAMTS1 DYNC1I2 LCP1 VCL STT3B IMP3 TUBA4A CHD7 CCDC167 COX20 ASS1 VIM BMP4 LPL CDC42 OLFML3 IRX3 SERPINE2 RPS25 TMBIM4 BST2 TUBB2B ACTC1 RNF43 NOPCHAP1 GCSH AIF1L SALL2 COPB2 TCEAL2 ASAP1 MSX1 ZIC5 CITED2 ITM2B GULP1 SCUBE3 UBE2S SLC16A10 FAM110B PRRX1 P4HB MAD2L1 CCT4 KRT18 STX8 ANK2 AZIN1 RAB34 IFITM1 SERINC5 TUBB CFAP95 PHB2 MDN1

Column: 13059_2025_3751_MOESM2_ESM.xlsx-early_progenitor-gene
Genes (676): MCM4 CKS2 PRDX2 CACYBP MDH1 RALY C1orf105 HOXB6 COL4A2 LIN28A COL2A1 TRIL RHOU CDK6 ARHGAP28 UQCRQ ANXA3 TLE4 GGCT AP2B1 MYL9 NMU COTL1 STAG2 LMO4 TPST2 SORT1 IFI16 ST13 GPRIN3 HNRNPC BST2 TXN KTN1 CDH11 SRP9 MACROH2A2 TBC1D9 MYOF CSRP2 CALU FST MDK HMGB2 ATP1B1 AMD1 UBASH3B TUBB2B APELA MAD2L1 SLC8A1 SLC16A9 CCDC80 HPRT1 C1QBP PFN2 CNTFR EPSTI1 NEFM SLC1A5 L1TD1 COL25A1 WIPF1 HNRNPM CKS1B RELN ZC3HAV1 PCNA TCEAL2 ITM2B SLC7A3 C1orf21 CCDC3 PLA2G2A PSAP CALD1 AURKA CAST RGS5 DIPK2A VIM UBE2C GFRA1 GUCY1A1 CALM2 CYCS HMGA1 ABRACL PLD3 NOP10 RASGRP1 SLC4A8 SPARC PHACTR2 RBPMS SERINC5 WFDC2 CENPE EMC10 TGFB1 SOX4 PRIM1 SRSF3 TMSB10 TWIST1 ALYREF NRP1 VRTN SLC25A3 CENPV CACHD1 CETN3 FBL BZW2 RPS24 SLC7A8 SP6 CHMP2A AP1S1 LPAR6 FRMD6 PTPRZ1 CCDC167 HLA-DQB1 MYL6 PKP2 ACAT2 NKX1-2 NIPA1 NES SLC2A1 GTF3C6 TUBA1A EIF1AX PPP1R14B SULF2 C1orf35 MMP2 WLS SLC7A5 DACT1 ANXA2 SGK1 HNRNPAB UNG AP1S2 GMNN ZNF675 RPS7 FGFR1 PDHB IGSF8 MRPL13 LRRN1 MRPL11 DLX5 FEN1 DSTN FLRT3 PAGR1 KANK1 MAP2 EPHA4 PLSCR1 EBPL CCNI TANC1 BSG TGFBI S1PR3 PRMT2 MRTO4 MRPL42 PPFIBP1 LYAR SSR4 KLF3 BAMBI RTN4 MESP1 MT-ND2 CHCHD10 NUDT4 EVX1 WWTR1 MAGED2 ELK3 MAML2 ATP5MC1 GABARAP GSTO1 EDNRB PBX1 TRIB2 PNP ITGAV SGMS1 GNB4 H1-3 TPD52 ITGA2 HDAC2 TENM4 DMKN GINS2 HEY1 CSK MAFB GAL SUMO1 P3H2 NPC2 U2SURP TMBIM6 SLC44A1 CCND1 MCM3 PCDH7 ID3 ERP27 DUT CLDN10 CST3 MT-CO2 TRIM55 HSPE1 SH3BP5 H2AX CREG1 PDE3A ENC1 LSM6 FOXO3 SCT PABPC1 G3BP1 LIMCH1 PRTG MACF1 MAGI3 SAMD1 RBMX FKBP5 KIAA1217 ANK2 RPL29 CSRP1 IGFBP4 GALNT1 NLGN4X SESN3 NET1 SNRPF MGST1 CDX1 DCLK1 PMP22 NUCKS1 CCT6A PRELID1 SRSF9 HSPA4 HMGN2 ANP32B TMT1A GOLGB1 MT-ATP8 PCSK1N CCNG2 ZNF503 ANAPC15 TMPO MSRB2 NTS HMX1 TCF4 GPATCH4 EIF3K HAPLN1 HINT1 KDM6B H1-4 FOXH1 CENPU CHMP3 HSPA8 CCT5 SLC1A3 MACIR TYMS MCOLN3 SLC16A1 PMAIP1 SUMO3 QPRT DBI LPL PRSS12 SRSF8 PCLAF HSD17B4 PCDH10 GLB1 MMP9 ATP5PD PLPP3 MXRA8 LIX1 RRM2 PKDCC SALL1 GOLGA2 APRT CTSV LAMA1 RPS29 MID1 SERPINE2 NSA2 PGRMC1 HAND1 IGFBP3 CLSPN CA11 AMOT RPL36A ACTN1 S100A11 ODC1 EPAS1 SNRPA1 PLXNA2 NCKAP1 RPS23 SEPTIN11 DSP LAPTM4A ARL6IP1 ITGB1 METTL9 RAN KDR MTPN COL1A1 RPL24 NIPA2 MIMS2 GJA1 GNG5 LMNB1 CD99 ID4 SSU72 SNRPB EEF1E1 ANP32A H2AZ1 BIRC5 HLA-B FBXO5 CLSTN2 ITGA9 MXD4 HSPD1 NRK IGSF3 NUCLEOLIN ADAMTS18 IFITM1 NELFE ETV4 CA12 COX6B1 CDKN3 COA6 HMGB3 SERF2 KCTD12 TIMCC HES1 PAQR8 PAPSS1 TTC3 OAT CHCHD2 SLIT2 HTRA1 CDC42 PRSS23 PDPN CALR TRIM71 TCIM IRX3 CCNA2 NME1 DNMT1 RANBP1 CDC50A TRIML2 EIF3B CDX2 MRPS28 PRPS1 RDX PTN IGFBP7 PDIA3 MAP1B UQCR11 CTSL COX7A2 DLGAP4 RPL17 UNC5C ARHGAP29 SUCO SLC39A1 NEDD9 B3GNT7 HSPA9 PRODH MIS18A NRP2 TMEM106C CD320 HNRNPD TK1 SRP14 S100A10 HPDL BEX2 HAS2 ADAMTS6 STIL PSTPIP2 PSMD14 RNF7 TBXT KIF26B EBNA1BP2 KCNMA1 WNT5B COL3A1 TANC2 SERPINB9 LAMB1 FBLN1 MEIS2 ZNF608 BID NOL4L SNRPD1 SEPTIN8 UCHL1 PRDX4 TOMM40 TPM1 ZNF428 UBE2S STOM EIF4E WNT6 BOC HIF1A APLP2 NANOG DYNC1I2 MRPL12 YARS1 TSC22D1 GLI3 COMT IDH1 H1-5 ITM2C NQO2 DDX21 NUDCD1 RERE MYO1B CERS4 ENTPD4 MRPS34 CENPM GRID2 SOCS1 P2RY6 RBPMS2 GNAI2 RCC2 SPINT2 CCT2 S100A13 TNNT1 PPDPF CBR1 VBP1 TMEM97 TUBB CTNNB1 ZNF281 TCEAL8 GALNT6 PSIP1 GOSR2 CKB COL5A2 LDB2 STMP1 EIF4A1 CNTNAP2 ENY2 MCM5 SRC SRSF7 ETS1 SPTBN1 GABRB3 PYCARD NASP APOE ACTC1 KIFAP3 MACROH2A1 IGDCC3 MEIS1 SMARCA2 C11orf96 TCEAL4 SCAF11 SEPTIN6 IPO5 COL14A1 CLCN5 NFKBIA CENPH ADGRL2 FABP5 STMN1 VPS28 CD63 PPIB GAD1 FKBP4 B2M PIK3R1 EIF5A FARP1 DOK4 NDUFA13 SRSF2 CDON PRDX3 ANKS1A CTHRC1 SIVA1 TUBB2A FUT8 MESD NDUFB1 DAAM1 SELENOH UBC CAPN6 MXRA5 GYPC MSX1 CXXC5 SLC16A10 FAM89A TCF7L1 DHCR24 SEPTIN7 CAPN2 AHNAK SET SHISAL2B PPARG MAT2A RPL19 GABRP CGNL1 MECOM FREM2 IGFBP2 SLC38A1 MRPS6 SMIM3 SOX2 DSEL TBCA MYL12A JADE2 CDC26 OSBPL9 PARVA LEFTY2 PTMA FXR1 CCBE1 FDFT1 CAPNS1 PABPC4 TOMM5 NPM1 CLIC1 CTTNBP2 SOX9 IGFBP5 POU5F1 PCDH17 IGF1 GRM4 SRRM2 DTX4 RAB13 SEMA5A CRLF1 GPC3 CBX3 RPL22L1 H1-2 CXCL14 KPNB1 PTGES3 EGLN3 ATP2B1 CAMKK2 H4C3 DTWD2 PRRX1 GREB1L RPS17 KALRN DUSP6 MMD RPL39L ISL1 SOX7 RPL7A GDF6 COL6A1 ADAMTS9 APOC1 ARF1 LDHB PHLDA1 MT-CO1 LAMC1 CD1D LUM QDPR PGM1 DNMT3B RAB31 RARS1 DEK SEPHS1 NOP56 PRRG4 GLO1 KCTD6 ST6GALNAC3 PAICS SP5 TNC MYL12B NR6A1 NOP58 LCP1 PALLD CDH3 FERMT1 SFRP1 PRDX5

Column: 13059_2025_3751_MOESM2_ESM.xlsx-late_progenitor-gene
Genes (680): TSC22D1 CCND1 SNX2 CRIP1 GINS2 ADAMTS18 CDC50A PPP1R14B SCAF11 CTSV MRPS34 PCDH17 TRIM71 FBLN1 ZNF521 ELK3 LYPD6 KIF5C MT-CO1 LIN28A COL6A1 UNG IRX3 PKIB CCT5 CDON CDX2 KIF1A SLC16A3 MCM5 KCNMA1 ANP32B MRPL11 NRP2 GLTP MACF1 TNC SMARCA2 NDUFA13 CLSPN PFN2 LAMB1 TIMCC FRAS1 NKX1-2 CREB3L2 FXR1 HAND1 SV2A STMN1 OAT ZNF462 LMO4 MECOM SNRPB2 TMBIM6 PCSK1N CD1D CENPV PPIC MYOF PXDN ETS1 PMP22 HES1 HMGN2 TCF4 JTB AMOT ARHGAP29 TLE5 TPM1 NDUFV2 CLDN4 VIM DPYSL2 NELFE SGK1 TMPO NRK SLC1A3 SIPA1L2 LDHA PRDX5 S1PR3 TRAF5 DNMT3B C1orf105 PDE3A PAQR8 SHISAL2B PARP1 MAP1B TECR TRIL LAPTM4A TTC3 GDF6 APELA SLC1A5 L1TD1 WFDC2 OAZ1 HMX1 GGCT EEF1E1 PTPRZ1 H2AZ1 SPARC APP CDKN1C SIVA1 COL4A2 DIO3 HSD17B4 STMP1 CDC6 NDRG2 TCEAL2 PRTG CAPN2 SERPINB9 VBP1 SLC7A5 KIAA1217 CCDC80 MGST1 OST4 SERF2 PPFIBP1 MYBL2 ARL6IP1 PARVA TANC1 UPP1 ARHGAP42 RAB31 GALNT10 SLC4A8 CAMKK2 PTN AP1S1 IGSF3 CCNI PLPP3 KCNMB4 RASGRP1 GNG5 PRMT2 IGFBP5 ITGA9 ANXA5 SRSF3 MYL9 NICOL1 H4C3 PLXNA2 IER3 ORC6 KTN1 SYT1 TCF7L1 EDNRB RPL22L1 HSPE1 STOM IGFBP3 NMT1 NDUFB1 TUBB AKAP12 PCLAF CCDC167 PRRX1 SLC7A8 NUCKS1 MXD4 DNAJC19 ERRFI1 CENPH NES MYO1B ABRACL CDH3 RTN4 UNC5C H1-5 CSRP2 TMEM54 HNRNPAB CSRP1 DPYSL3 FARP1 ITM2B ST6GALNAC3 RDX WDR77 MEIS1 CALU RPL7A NASP AMER2 IGFBPL1 HSPA9 MMD PBX1 SNRPA1 C1QBP GALNT6 CKB POU5F1 TNNT1 MYL6 STIL SPART HPGD C12orf57 FRMD6 ACAT2 DOK4 TUT4 SNRPB HNRNPC CD47 PRDX3 CD99 PSIP1 CXCL12 TMSB10 TRIM55 PRSS12 CTHRC1 ZMIZ1 ACTN1 PPDPF HLA-B UBE2S MAGED1 RAN MEIS2 MAD2L1 HOXB6 FAM89A LSM6 SAMD1 MMP9 HMGB2 DACT1 LCP1 TOMM5 DNMT1 DAAM1 EIF1B RBPMS IGDCC3 SLC38A2 FBL CALD1 DEK EIF2S2 PITPNB LIX1 LAMA1 PODXL RPS27L KDM6B AURKB GSTO1 UQCRQ ZNF608 CLIC1 HAPLN1 CDH2 FN1 MAGI1 EMC10 HLA-DQB1 TGFBI PABPC1 SAT1 OPTN NET1 HMGA1 CIMAP3 GLB1 NCBP2 FABP5 MSX1 RRM2 TCEAL4 RPS23 NQO2 PALM3 EVX1 COTL1 CXXC5 RPS24 ITPRID2 MOB3B GATA2 COL5A2 PAPSS1 PABPC4 PRELID1 RBMX NFKBIA ID4 CHMP3 NOL4L ADGRL2 GABARAP HTRA1 ATP12A SLC44A1 ACTC1 MT-ND2 LEFTY2 CHCHD2 MEST ATP5IF1 CCDC88A MXI1 CERS4 H1-3 LPL CENPE PGRMC1 CBX3 MCOLN3 IGF1 GALNT1 NDUFB4 VPS28 BOC SLCO2A1 MCM6 H3-3A ID1 CD55 EIF5A FLRT3 RARRES2 NMU TCEAL8 GOLGA2 RIPOR2 CFAP95 PIM2 MDH1 VRTN MAP2 ITGAV COX7A2 SESN3 DYNC1I2 FUT8 ID3 RPS29 MT-ATP8 PSAP CLDN10 TUBB6 TYMS PLD3 MID1 MPZL1 OSBPL9 NUDT4 CTTNBP2 EIF3K NRP1 ATP5PD COL14A1 H1-4 APOC1 SNAI2 ALDH7A1 NUDT1 PRDX4 PM20D2 MAML2 CHMP2A AP2B1 SPINT2 SSR4 CDH7 SRC RALY LAMC1 HSPD1 KIFAP3 PKDCC SH3BP5 MAGED2 MRPS15 MCM4 ENY2 DNAH11 TCIM SUMO1 MAFB KRT19 PYCARD CDH11 UCHL1 LIMCH1 MCTS1 METTL9 NDUFC1 ITGB1 RND3 PSMD14 WNT5B MACROH2A1 TRIB2 DCLK1 RAB25 SMAD3 ST13 SP5 DDX39A CCDC3 GMPS KCTD12 FERMT1 PTGES3 MXRA8 LRRN1 THY1 TXN MAGI3 APRT CNTNAP2 TYRO3 RPL29 P3H2 LUM TK1 AP1S2 RPL36A MACIR CLSTN2 TSLIG3A TCEAL9 NTS NUAK1 CGNL1 IFI16 SLC25A17 DUSP2 EFNA1 MMP2 RPL17 C1orf21 CST3 EGLN3 HAND2 GPC3 CA12 RELN BID PPP1R2 ZFAND5 GJA1 GABRP CTNNAL1 PCDH7 MSRB2 ARL5A HNRNPF UBE2E3 SULF2 ATRX DSP TENM4 RPS7 KALRN NPC2 H2AX FHOD3 FAM110B NPM1 REXO2 CTSL TLE4 RERE UBASH3B CREG1 CBR1 CCT6A ANP32A ERGIC3 HEY1 CDK6 SYT7 KIF26B GOLGB1 MYO10 IGFBP2 LHFPL2 SPTBN1 EPAS1 RANBP1 PALLD COL1A1 MDK TUBA1A SLC3A2 SLC38A1 FEN1 GAL GUCY1A1 GYPC FIGNL2 HMGB3 NIPA1 QPRT SP6 SEPTIN11 GOLGA4 SET P2RY6 ATP2B1 EPSTI1 ADAMTS9 FKBP4 IRX2 CAPN6 SGMS1 LDHB MRS2 S100A13 GLO1 AMIGO2 CTSB ADAMTS6 MRPS6 IGFBP7 RARS1 ANKS1A MMP24OS PIK3R1 PRRT4 SERINC5 MIMS2 QDPR FLNB SEPTIN7 SFRP1 ANXA3 RPS17 CDC42 TUBB2A LITAF CPE ATP1B1 DSTN DMKN CTNNB1 ARHGDIB RBFOX2 TSPAN6 ZNF428 SLC16A10 NEFM MCM3 TMEM88 EZR B2M MAP4K4 SPRY2 NANOG ITGB5 WASF1 CAPNS1 CETN3 TUBB2B CACYBP SOX7 S100A10 CERS6 SLC7A3 SLC2A3 SNRPF NAV1 COL4A1 ITPR2 SALL1 SEMA5A NSA2 S100A11 SCT TMEM141 SRSF9 IDI1 B3GNT7 SMS TMT1A SAP18 BZW2 SRSF2 MYL12B CCND2 BST2 CCBE1 GOLM1 CAST PRKAR2B KCNE5 PTK2 UQCR11 TBCA SEMA3E P4HA1 FLNA ZNF503 CDKN3 DSEL CHD9 SRSF7 SUCO RASSF9 CIRBP COMT GPRIN3 SLC7A11 MT-CO2 GREB1L EPHA4 EIF4A1 ARHGAP18 ITGA2 ARLN MORF4L2 SELENOH HSP90AA1 WIPF1 DUT SUCLG1 GMNN MXRA5 KLF3 PLA2G2A GFRA1 PTMA MRC2 GOSR2 RHOU SOCS1 ENO1 PRSS23 HNRNPM TWIST1 COL2A1 PLP1 MTPN GALNT7 SOX4 RTL8C ENC1 CDV3 SRP9 HIF1A FOXO3 ROR1 TPD52 FOXH1 SLC39A1 ITM2C PHACTR2 PCNA EIF3J KANK1 CXCL14 LAPTM4B CHCHD10 PSTPIP2 CKS1B COL3A1 ARHGAP28

Column: 13059_2025_3751_MOESM2_ESM.xlsx-specified-gene
Genes (912): MT-CO1 CLCN5 DNMT1 PDLIM1 SLC16A9 RALY ACKR3 COX20 MAGI3 PPIA HAND2 DCTPP1 CCDC85B MMD PRTG KALRN ID3 TCOF1 LIX1 VTCN1 LMNB1 CNBP PLD3 TACC1 SQLE OPTN DUSP6 CDKN1C S100A11 DHFR NSA2 HTRA1 MT-ND4L RPL39 NAV2 SLC22A23 RPS7 PLXNA2 POLD3 PRRG4 EIF5A RFC3 SLC38A1 RPL17 LRCH1 TMA7 SSB FEZ2 LIMD2 MVD EPCAM HPGD FN1 TUBB2A CCNB1 RANBP1 LMO4 HSPB1 ATP6AP2 CRABP1 TCEAL1 CDK1 PCNA F11R SLIRP RPL41 KAT7 ITM2B RAB15 TBX3 NTS DKC1 PSIP1 NOP16 BMP4 OSBPL9 CENPF CBR4 CLTB U2SURP ADAMTS6 DNAJC15 TMEM64 MPC2 MARK1 ETV4 TXLNG ANP32E ACTC1 PDCD5 SEC11A ANXA2 ARID3A COL5A2 BUB1B HSPD1 DSC2 MT2A DAG1 TNFRSF12A RPS21 C11orf96 MRPL34 ID4 TRA2B TXNDC12 MCM3 IGSF3 RPL37A CCDC3 LMNA LHFPL2 FTL HMGA2 MSMO1 RPL6 RASGRP1 MMP2 POU5F1 LPP CENPM SNAI2 ZWINT CMSS1 PRSS8 UBE2S GINS2 HMGN3 YWHAH DSCC1 SHD MEIS2 MSX2 RPS23 KPNB1 PTPRF EIF3E SH3PXD2A CCDC80 QSER1 PFN1 EPAS1 SEMA6A BASP1 SEC31A PALLD RHOBTB3 KIF11 SLC25A1 LY6E HELLS GSTO1 PLBD1 GNAI2 SLC7A2 DSTN TMEM37 ATXN7L3B KDELR1 S100A6 GMNN NDUFA13 UBXN4 LDHA AGPAT5 CKS2 ABCG2 FDX1 GYPC CDCA7 SOCS4 NPM1 RESF1 HOXB2 IQGAP1 EMC10 SELENOM CDV3 MDK FOXO3 CALU AGL MXD4 SLC3A2 GNL3 USP44 ARHGAP32 RGS5 NOLC1 NUDCD1 PARP1 HSD17B4 GRHL1 SCAF11 HMGB1 BAMBI UBASH3B H1-5 PAPSS1 CD81 CENPW RAB3B HNRNPAB NDUFAF2 RPS24 PTTG1 STOM LHFPL6 APLP2 GOLGA2 BOC HOXB6 PLPP3 SPINT2 BIRC5 TPST2 ARHGAP24 DLGAP4 WIPF1 PRODH RIF1 SDC4 CAMK2N1 PDIA3 FAM162A PAK1IP1 PRXL2A YPEL5 NOL4L CKS1B EXOSC7 NUDT4B TSC22D1 CTSV EIF5B SERINC5 P2RY6 ITGA6 IGFBP5 ENC1 TCF4 RIPOR2 NFE2L3 GTF3C6 TUBB2B EIF4EBP1 PDXDC1 PTMA ABRACL ATP1B1 RPL27 CENPE ELK3 HEBP1 SLC1A5 CDH1 TCIM MANBA NUAK1 AHCYL1 NDUFV2 NOP10 NFIL3 SC5D AURKB ATP5MC1 FAM111B DACT1 RPUSD3 FUT8 RAB13 MSX1 DPYSL2 TSC22D3 CADM1 NAGK MRTO4 ID2 ADGRG6 DNAJC9 IGFBP3 XPO1 HAND1 SNRPA1 SPC25 NOP58 EGLN3 SPSB4 PBX1 CDON NHP2 PEG10 TSPAN5 LUC7L3 EBPL CHAF1A CKAP2 UGP2 ACSS2 MKRN1 UNC119 GOLGA4 PAICS SNRPB2 SLC1A3 DDX21 TRIM28 SEPTIN10 MAF MFAP3L RPS29 RPS25 DPPA4 KHDRBS3 EHBP1 CBR1 GABRB3 ARF6 STT3B NRK TANC2 ARHGAP29 RUVBL1 SEPTIN8 ALCAM TRIM55 UBE2J1 MGST1 SUPT16H SSR4 COPB2 SMS TOMM7 NME1 GLB1 NTHL1 MCM7 KCNK12 H2AX TSTD1 CCBE1 H3C2 KRT18 KDELR2 TMEM167A OCIAD2 GARS1 ENTPD4 CEBPZ CCND3 TBCA SOX4 NUDT8 PRLR EPB41L2 HMGN5 MORF4L2 FLRT3 BOLA3 ODC1 PIK3R1 ARLN SMC4 CTNNA1 DHCR24 CNN2 SNRPB AMOT SCAND1 SMC2 MPZL1 VIM HMGB2 MIX23 HAPLN1 MRPL1 NQO2 SPOPL CALM2 SEPTIN7 CYCS STARD10 PIM2 FOXH1 GAS1 MXRA8 MCM4 VAMP8 SCUBE3 CTSC PRIM1 WLS CDC50A CCT5 ARF4 AIF1L SFRP1 CRIPTO GLA VPS35 TK1 ZNF587 HSPA9 SLC2A1 FEN1 FDFT1 SACS DUT CCDC186 MAGED1 CENPX LRRN1 TOMM40 TRPM7 DOK4 FAM89A TMEM123 NDUFAB1 COPE PRDX3 SERPINE2 TMED10 PPP1CB ACP3 SFRP2 NKX1-2 ENO2 SLC20A2 KIAA1217 DTL TCF7L2 RAD51AP1 SERBP1 TLE4 RRP1B AP1S1 DTYMK ENPEP NDC80 MFGE8 TOMM5 TEAD1 MIF CCNB1IP1 CCDC6 PPARG HEY1 LTBP1 PMAIP1 DCLK1 WNT4 ANXA3 LAPTM4B HSPA8 NES CENPH DTX4 MYO1B ATP5PD PLK1 SYDE2 SH3KBP1 FAM3C RPL35A ATP1B3 PPT1 NPM3 TBC1D9 ARPC3 RPL26 PPA1 SEPHS1 TFDP2 EDNRB MRPL11 RBPMS2 CDC42 SOX17 CCNA2 COL4A1 PTS NASP RPS17 CGN CFAP95 PSTPIP2 MT-CO2 ADGRL2 FAM133B PIP4K2A KDM5B TBC1D1 LYPD6B COL3A1 MTHFD1 RAB11FIP1 TCEAL4 CXCL12 GALT IGFBP2 SLC39A7 RBPMS IGF1 CCND2 POLR3K C1orf105 DAAM1 DLGAP5 DSP GOLM1 WDHD1 ARMCX3 AMD1 B2M BEX1 CITED2 JUP UBE2D3 GM2A MAGEF1 KRT7 COL4A2 GPC3 METTL9 ANGPT1 EZH2 CACNA2D2 TCEA1 COPA RRBP1 GAL TECR SHTN1 TUBA1B PDCD11 ASPM KLHL23 CHMP2A MYOF LPL HNRNPH3 MAFB TIMM13 SAT1 NANOG ARHGAP10 IGDCC3 C1QBP TERF1 PNP NUCLEOLIN CD320 NRIP1 SUMO1 GSTP1 CHCHD2 CTTNBP2 BZW2 RTN4 PIEZO2 DPYSL3 GCHFR LDHB H1-3 ISL1 YPEL2 RAPGEF1 SERP1 MECOM UBC ARPC5 H2AC14 PRELID1 NQO1 CYP2S1 EBNA1BP2 RPS18 BARD1 SIVA1 EFHD2 NPC2 SPATS2L AHNAK PLS3 TCEAL9 MYH9 AKAP12 MAT2A FAM184A MRPS23 ITGB1 BEX2 KANK1 SNRPF RYBP EMILIN2 BCAT1 H4C3 CREB3L2 PCLAF PKP2 HIF1A C1orf21 SAMD1 WWC3 ECH1 PODXL DMD GCSH ASRGL1 GPR157 KIF23 RPL34 KRT19 DBI CLTC UCHL1 NUDT4 PDCD4 TFAP2C CDC6 FABP5 SESN3 SRSF7 LRATD2 SIRAL2 SUCO GPATCH4 RAB2A EPSTI1 CSRP2 COTL1 TMA16 HSPE1 RCC2 ATP5MC2 MKI67 ADSS2 SGK1 LIN28A OLFML3 RAB1A EEF1E1 IARS1 CXCL14 QPRT CDH2 VPS28 CTNNB1 MT-ND1 ANXA4 SPINT1 TPD52L1 RPS27 DESI2 SPP1 NLN H2AZ1 TAGLN2 UNC5C SDC2 CSRP1 SGO1 HLA-C RBMS1 VCAN S100A10 RPL22L1 PRMT2 BRCA1 GATA3 DIO3 CLDN10 WNT6 GABRP PRRX1 OAT FGFR1 RERE TMEM97 REEP5 CENPU YAP1 EIF1AX NOP56 TGFBI TWIST1 NMU ZFAND5 FAM110B ERG28 MIS18A PCSK1N WFDC2 TM7SF2 GALNT6 TMPO RASSF8 SRM TRIML2 RNF43 TET1 CDK2AP1 NOPCHAP1 ATP1A1 RPL38 VRK1 RRM1 ATOX1 NOL7 MMP9 H1-4 CLDN4 MT-ND3 TMBIM6 SRC PLA2G2A MXRA5 RPL24 RSL1D1 ACLY SLC8A1 SPNS2 PABPC1 PYCARD PLPP2 LAMC1 SMC3 VAMP7 RPL32 ADAMTS18 HMGCS1 TPM1 TMTC1 ZMAT4 CCNI H2AJ CD24 SLC2A3 CERT1 RAN HMGA1 AKAP1 GCLM CHEK1 MYL12B SLC25A5 CCKBR LEPROT EEF1B2 CENPV SET SOX2 CLINT1 DGCR6 RAB31 CDCA7L MDN1 ANKS1A NAP1L1 ADSL TPI1 HDIP1 MAP1B CCND1 KPNA2 TMSB15A PDPN HSPB8 FBXO5 SEPTIN11 SNRPG CCNG2 LSM6 JADE3 ZDHHC24 RAB5C TYMS JARID2 NPFF RRP15 PPP1R2 SLC12A2 LIMA1 COL2A1 HMGN2 NAE1 MCM10 MCM5 SMARCA2 SRSF10 KRT8 TMEM54 SLK RPL36 LRP1 PPIB CDKN3 RPL37 RPS8 TPM4 CDK4 RPS28 ALDH7A1 RFC1 MT-ND2 MCM6 RRM2 CLDN6 PATJ TFAP2A MESD SNRPD1 PSAT1 MAD2L1 KNOP1 TMT1A CCT2 TAGLN UNG AFAP1L2 SOX7 LAMP2 ENY2 CENPK GALNT1 DYNLL1 REXO2 MTHFD2 DMKN RFC2 SPPL2A KCNMB1 UBE2C NHERF1 SMTNL2 HDLBP VRTN MID1 TINAGL1 TMSB4X UACA RALBP1 SH3BP5 COL25A1 SLC7A5 PHB1 ARL4C RPL23A CD63 TOP2A GOLGB1 ADAMTS9 FTH1 LYPD6 CALD1 CA5B FNBP1L ZFP36L2 EBP LYAR NETO2 PPP1R14B NABP1 ZFHX3 KIF20B STIL STON2 HMMR DEK CPE FERMT2 TXN FDPS FGFBP1 PA2G4 PALS1 SEC61B LEFTY2 BRIX1 FBL TACC3 CTSL C1orf115 PCNX4 SLCO2A1 YBX3 MEIS1 COL1A1 ARL5A RNPS1 ATP2B1 PTGES3 TPX2 LCP1 POLR3G ZNF552 CLSPN PRKX PTPRZ1 SPIN4 PGRMC1 AKAP9 RPL4 EZR JPT1 PRPS1 GADD45A C1GALT1 CCDC88A CKB CDT1
